Paper: PMC9969700
Gene lists read by software from the paper's tables and supplementary files (Rummagene). Names were converted to human gene symbols, whatever the organism studied; row order is not kept.

Column: 12981_2023_Article_506.nxml--Cytokines
Caption: plasma levels of hs-CRP. A median change in levels of basic FGF at week 1**2**  Baseline and changes of cytokine levels from baseline to week 12 of pitavastatin treatment vs. placeboIL-1βIL-1raIL-2IL-4IL-6IL-7IL-8IL-9IL-10IL-12IL-13IL-15IL-17EotaxinBasic FGFG-CSFGM-CSFIFN-γIP-10MCP-1MIP-1αMIP-1βPDGF-BBRANTESTNF-αVEGFhs-CRP
Genes (14): CCL2 CCL5 CXCL10 IL10 IL13 IL15 IL17A IL1RN IL2 IL4 IL6 IL7 IL9 VEGFA
